Paper: PMC11194446
Source: Rummagene, which extracts columns of genes from supplementary tables. Genes are given as human symbols even where the study used another organism, and not in the table's order.

Column: CAC2-44-695-s001.xlsx-Table_S1-Unnamed_1
Genes (1827): SLC33A1, ACTB, NDUFAF6, FRMPD1, MMP14, BCAT2, GPX4, STX5, LTF, LMNA, NDUFC1, SEC11A, POLD1, AHNAK, DARS1, OVCA2, BDH2, USP9X, PHGDH, PDIA6, PPP6C, OLFML3, ENG, CCDC22, APOH, VPS11, TBC1D9B, ATP6V1A, EMILIN1, RPS15A, DHRS7, HSPA8, FAM120A, SEC31A, TMEM214, MTA2, HADHB, RPL18A, CFH, SRPX, TMEM43, ITPR1, SCCPDH, ATP6V0A1, PTGFRN, DEGS1, RAB13, SSU72, EMILIN2, ILK, FGB, EPRS1, COPB2, USO1, RPS27A, SERPINF1, ACADSB, EHD4, CD81, ACSL3, BAZ1B, TMEM165, LTBP4, PPCS, DOCK10, CYP7B1, NUP155, NCF4, AK3, ECHS1, DDOST, LYPLAL1, EIF3B, RMDN1, MKRN2, SMPD4, HNRNPU, HSP90B1, C1QTNF5, RNF213, LRPPRC, ANXA2, TAP2, ELN, MYO1D, ATP2C1, ETFB, ITIH2, ALDH1B1, GPD1L, CHDH, CBFB, PRDX5, CANX, F10, CPT2, RPS19, MGAT1, FH, RTN4, F2, ISOC1, QTRT1, PPIB, NCEH1, ABCE1, USP47, FLNC, CRNKL1, UBE2D1, ATP5F1C, NUDT21, VPS45, STXBP2, MCM5, GSR, MUC1, KRT14, IARS1, ARPC1A, ENPEP, PCBP1, AARS1, VPS26A, KRT5, LAMB3, PCK2, RPS3, CTNND1, SEC24A, PSMC2, BAG6, PDLIM5, ANXA6, LAMB1, NUDT2, VWA8, DOCK7, IL4I1, NQO1, ACO2, GLUL, DNAJC10, SEC63, ABHD11, GOLGB1, PLEK, PTGDS, PTGR1, EMC1, LSS, SURF4, AGL, COMT, ACOT13, TNC, CRTAP, HSPA4, VKORC1, C3, RPL22, MYO5B, KRT2, PAPSS1, MTARC1, PGM1, AARSD1, SKIC8, ERC1, PPA1, NFKB2, TUBB2A, HNRNPUL2, PRKRA, CD9, PAIP1, CSNK1A1, GRHPR, ACO1, WASHC4, PCYOX1, NUP133, EHD2, ACAA2, RCN2, RFC1, CSE1L, GARS1, MGAT2, STAT1, LAMA3, IPO4, TSLIG3A, RIGI, SFPQ, LPCAT2, FBLN1, SYVN1, MBOAT7, AP3M1, PKP3, PPP2R1A, PSMC4, STXBP3, VPS29, VPS16, OGDH, EIF2AK2, SEC24D, PEBP1, COL1A2, UFL1, PRDX4, GNA13, FASTKD4, DNAJA3, HDAC6, MAPK3, ECM1, MTHFD1, DSTN, SLC25A12, CD163, ADPRS, RPL6, CD36, LGALS9C, ETFA, EEF1A2, GPX1, TWF1, UBE2N, KDSR, TM9SF4, NPNT, EIF4A3, ACSF2, CASP6, RPL17, AP3D1, DHX15, TMED7, ANXA4, GMDS, SNX8, ARL8B, PDS5B, EXOC5, ATIC, SEC23B, KRT7, LDHB, PIGS, FGA, RBMS1, EZR, GFPT1, FECH, DSP, BPNT1, UGDH, TES, MYO9B, GPD1, RCC2, RHOT2, ARAP1, AGPAT3, CRYZ, PDLIM4, RAP1GDS1, FN1, LPCAT3, AHSA1, GNAI2, STX18, SLC3A2, ABCF3, SERPINE2, RPL10A, RETSAT, RAB25, AKR1A1, PDGFRL, NDUFB5, DHX9, ZNF648, ATP5PO, OTUB1, HBB, ATP6V1C1, APMAP, RPL21, ACTN4, ITGB1, DDX39B, NNT, SUN1, NAGK, NADK2, PFKP, EXOC8, LCP1, PSAP, PAFAH1B3, FGG, OAS3, RPL10, ACADVL, COL4A2, CD46, C1S, ARF5, TLN1, LOX, S100A7, CUL5, CNN2, MYO1E, WNK1, PUF60, COL6A2, MX1, CLU, TNS1, RPS14, EML4, PTK7, PTPN23, ARHGAP1, IPO5, OGN, RAB8B, COL6A6, IFIT1, AP3B1, ANXA11, SEC24C, FARP1, GIMAP5, GIT2, KCNAB2, KRT78, WARS1, DGKA, FTH1, PSMD12, LPP, CPNE3, SERPINC1, PRPF6, ZC3HAV1, TF, COL5A2, SSBP1, XRCC5, FBN2, IPO9, QARS1, GJA1, LIPE, PFN1, IQSEC1, PSMD5, PGLS, PTPN12, SNX3, AP1B1, SMARCA5, MAGT1, EPB41L2, CD151, GOLPH3, RASA1, MRPL44, CXCL14, RBM25, KDELR2, IVD, PRKCD, AKR1B1, POGZ, DERL1, FBLN5, CD55, TAGLN2, DHCR7, MMP2, CPSF6, OLA1, CERS2, SUSD2, RPL12, CTBP2, LYZ, LBR, MTOR, PLEKHF2, LRRC47, UBA2, UPF1, BCS1L, RAB10, CPB2, DPT, COL18A1, DDX21, UBR4, TLN2, RPS10, AK1, RPL5, A2M, ADRM1, PRDX1, PARK7, NAA15, NUP93, HLA-DPA1, CRYAB, TUBGCP3, PGK1, RSL1D1, DDX17, ATP13A1, HNRNPDL, COL8A1, RAB35, PALLD, IFITM2, NUP98, IDH2, CRKL, EFHD2, MX2, AHSG, IPO7, HNRNPL, S100A6, ALDH3A2, VPS35, PRPF4, UQCRFS1, ARMCX3, SQOR, USP7, TTC39A, HSPA5, APOD, MCCC1, SKIC3, ADAMTS4, WDR1, SLC44A1, F13A1, CLIC1, PTRH2, TBC1D15, DDX6, RAB31, TINAGL1, UGGT1, ACADS, RPTOR, AP2M1, STAG1, IARS2, DUSP3, RPS5, ARCN1, SUCLG1, ATPAF2, RAB2A, PSMD1, EPB41L5, CAP1, NPEPPS, S100A8, OLFML1, GNPNAT1, EEF1A1, VPS53, LAMB2, CUL3, DNAJC13, SUCLG2, TNS3, EIF3E, OGA, SNX1, NTMT1, TGFBRAP1, LUC7L2, NUP88, ITIH4, PTPN1, RABGGTA, HP1BP3, HSPG2, TRIM56, CNDP2, AFG3L2, GNG2, GEMIN5, EIF3L, CORO7, PDGFRB, PSMC6, TTLL12, PRKDC, AMDHD2, GANAB, SRPRB, SHMT2, POSTN, ABCD3, PARP14, STT3B, MTARC2, TMEM109, SLC27A3, PRKAR1A, SCO2, MED23, ST13, COLGALT1, GMPPA, MFN2, TCP1, UFSP2, TPI1, SRP68, DDX23, YWHAE, CLIC4, CYB5R1, PGM2, DYNLL2, AEBP1, ASPN, ATP6V0D1, LOC102724197, NAE1, CPPED1, ACACA, RBM4, KRT9, NSF, SERPINB9, LPXN, ASPH, NCKAP1L, RFC2, COPA, COL6A3, TCIRG1, TCAF1, FDXR, PRPS2, EDC4, GPHRA, EML3, UBA5, ALDH6A1, ATXN10, ACOT7, CMAS, CA1, TBL3, TMED2, RPL24, PLEC, ARHGAP35, DYSF, ZMPSTE24, MDH2, IKBKG, HGS, EEA1, S100A11, RNH1, MTIF2, CFL1, MRC2, SEPTIN10, IMMT, STUB1, SOD3, TALDO1, CALD1, TRIQK, ADAR, DRG1, VPS13C, CUL4A, ALDH2, THBS2, CNOT1, TPP2, PYGB, VPS39, HRG, LMNB1, RACK1, C7, ELOVL1, MAPK14, VWF, EBP, CHMP4B, RPS25, RBMX, VAT1, GCDH, SEPTIN2, SLC25A3, RPL27A, CRAT, HTRA2, SNRPB, PYCR2, EXOC2, MRPL11, CSTA, FBXO22, KIFBP, FAP, RAB2B, PSMD3, RPL36AL, CCAR1, GNAS, RPS6KA3, PGRMC2, COX5A, ARL3, HSPA12B, PHB2, MFAP4, GSTZ1, CKAP5, ACTR1A, RMND1, AP1G2, CYP51A1, INF2, G6PD, RAB5C, EIF4G1, HSPA9, FBLN7, TOMM40, CFHR5, SIRPA, MCM2, COPG1, DLAT, SERPINH1, RARS1, APOA4, DKC1, ANGPTL2, MFGE8, ARF3, MYO1C, MAPRE1, SPG11, RANGAP1, ECH1, HNRNPH3, NBAS, GAPDH, LMNB2, C8A, PXN, ALOX5, LAMA4, GPX8, CAPN2, RPL7, MVP, MAP1S, COX4I1, MSN, DIP2B, DNMT1, GFM1, PREB, EPCAM, PRAF2, EDIL3, FBLN2, PRDX2, RAB14, TSLIG3C, GBE1, ETF1, EEF2, SVIL, PRELP, RPS26, UBA3, TFRC, PIP4K2C, PYCR3, AGR3, SHMT1, BCAP31, SNX6, COL6A1, CRABP2, ACOX1, LRP1, FMOD, GPR107, PDS5A, RPL18, ARPC1B, HM13, SUCLA2, PSMD8, SAE1, KRT10, EVL, MYO6, LANCL2, TNXB, ACTR2, PIGR, THBS3, CYBC1, HPX, COPG2, CCT8, NCBP1, EPHX1, ETHE1, TOR1A, PLIN4, NAT1, TXNDC5, SMG1, PCM1, PGRMC1, PREX1, APCS, RPS11, ATP1A1, NFKB1, EIF3H, WDR82, ATP5PB, APEX1, RFT1, CS, ALG2, STAT2, NCDN, TMEM33, LMCD1, DDX1, TMX2, VTN, TXNL1, PABPC1, CAVIN1, STAB1, IKBIP, MMP19, CELF1, EXOC6, CAV1, FYCO1, TGFBI, HP, DPYSL2, SLC39A11, LIMS1, PPP2R5D, SLC4A1, PSMD14, H2BC26, SEC24B, PAICS, RPL14, NACA, HID1, FLOT2, AIFM1, GPS1, SERINC1, DHX30, UGP2, SLC30A7, MCAM, ACTA2, TYMP, SSR4, TAGLN, TRAPPC11, ELAC2, RPL4, LTBP1, GLUD1, PGD, TRAP1, IKBKB, GCLM, COPE, ATAD3A, IDH1, POR, PAPSS2, CLTC, ARL6IP5, C5, SUPV3L1, ERMP1, GNAQ, TMED3, CDC42, MYH10, MOCS3, ALAD, RPL13A, SPTLC1, PKM, SRI, PAFAH1B1, SEC23A, SERPINF2, PSMD4, RDH14, SF3A3, CCT4, C1R, GSTM3, RAD50, SNRPE, F12, AGT, XPO4, VDAC1, RAB3GAP2, DNAJA2, UQCRC2, INSR, ACTN1, SPCS3, SLC12A4, HNRNPA1, RPS13, CLPTM1L, RPL13, SNX2, TRIM47, NAPA, TKT, MFAP2, TARS2, SRRT, TOMM70, VCP, MLEC, LETMD1, ATP5MK, PTPN11, PHPT1, PARP4, RPS4X, MICAL1, TRMT112, KLKB1, EIF2A, SCARB2, P4HB, UBA6, MT-CO2, LMAN2, RUVBL1, NID2, TOP1, HUWE1, KYAT3, COX5B, PC, ACAD9, GAK, DBNL, CTHRC1, GNAI3, SNX9, NSDHL, CYFIP1, TMEM168, RAB3GAP1, PDIA5, ALB, IGF2R, TSG101, SHPK, DDX60, TRIM21, MACF1, TUBA4A, CNOT8, TGM2, GBP1, SFRP4, MMP12, ALCAM, RPL27, CLDN4, POLR2B, EIF3F, NUP210, ABR, PLOD2, STAT3, MATR3, CDK5, HTATSF1, FIS1, RPS9, DOCK2, HSD17B10, VPS8, RPL15, IMPDH2, TMEM205, KHSRP, RAB5A, ALDOA, MRPL39, ASCC3, PSMA6, CAB39, RPS27L, THBS4, STS, NBEAL2, ITGA6, LOXL1, VPS26C, CAPZB, THSD4, PSMC5, HSPB1, DHX29, TUBB6, ELMO2, CHD4, RHOG, DPP4, CYB5R3, ANKFY1, RANBP2, ADAMTSL1, ARF6, PLGRKT, COL11A1, MAPK1, SEL1L, NOP56, SEPTIN7, DOCK1, RPL11, EIF2S3, KPNA1, MCU, CCT5, WDFY1, C8B, C6, GALNT1, KRT18, DDX46, UBE3A, CTSB, SRP72, DDX3X, CYB5A, DAXX, NDUFA9, YIF1B, HK2, MCCC2, XPO7, NME3, STEAP4, HSPA1A, PML, JCHAIN, TMCO1, GSDMD, TIMP3, PSMD6, NUP160, S100A9, ITPA, SLFN5, RPS18, BZW1, YWHAQ, LRBA, ADH5, NNMT, LBP, LMAN1, CP, DAD1, MAGED2, C4BPB, ADAM10, PSMB4, NUP85, BLVRA, GTF2I, FBL, MMP11, RALY, GFUS, PSMD11, SCP2, CARM1, SMC3, SLC25A11, C1QC, VPS4A, DECR1, FHL2, TNPO3, ANXA1, ALDH1L2, IQGAP2, DCXR, TAP1, FLNA, PLS3, HNRNPC, SGPL1, AP2S1, CFAP20, ATP5ME, CDC42BPB, CFB, EHD1, RPSA, CDC42BPA, ATL1, CRIP2, GPC4, DTYMK, HNRNPM, PDLIM7, COG1, NAMPT, ALDH9A1, LARS1, COG2, B2M, AMBP, SEC22B, LONP1, PARP1, ELP1, ARHGDIA, COL5A1, LARP1, CD59, VPS35L, PON2, ACSL4, HLA-DRA, LGALS3, CIRBP, ILF3, PDIA4, CCT6A, RPL3, CORO1A, C8G, ARL2, CYC1, CAD, PSMC3, ARPC2, DNM1L, ACSS2, PRPF8, DPYSL3, USP14, EIF3CL, AGRN, CLUH, UNC45A, CBR1, SPTBN1, ATL3, RAP1B, SLC25A4, UMPS, CD44, SBDS, GET3, FN3K, IFI16, TIMM44, IER3IP1, ELMO1, VAV1, ATG7, C4BPA, PLG, SMARCB1, RAB6A, FERMT2, SERPINB12, SAMM50, M6PR, VWA1, PSMA7, KRT19, SFXN3, HTT, STING1, GSTK1, UBA7, METTL26, MTDH, ATP2B4, TM9SF3, ENO3, KRT16, IFIT3, MSH6, LEMD2, EIF2B4, RUVBL2, IGK, USP39, NOP58, SND1, SMCHD1, USP5, FERMT3, CD74, MRPS28, RPS6, EEF1G, CSK, LASP1, RPS12, SF3B3, SCYL1, RO60, VPS18, RELA, ICAM1, NID1, HMCN1, GAPVD1, SLC35B2, ALG1, TMEM230, LAMC1, FHL1, ERBB2, PDHA1, PFKFB2, RECQL, ITPR2, PRMT1, LAMA5, ABCB7, ANPEP, ITIH1, ERCC2, FTL, RIC8A, GOT2, GALNT7, MYO1B, MMS19, GALNT2, PHB1, SPTAN1, SMU1, ELAPOR1, FBN1, ALDH4A1, WASHC5, REEP5, ATP2A2, GMPPB, NDUFS3, CHST14, NANS, PYCR1, MCM6, TAX1BP3, CLDN3, TMED4, RABGAP1, ATP2A3, SLPI, CYB5B, FUBP1, TARS1, EFEMP2, DSC1, ARHGEF1, ACADM, AP2A2, APOB, AAAS, NIBAN1, KRT13, APOE, CTNNB1, ESYT2, ANXA7, TPSAB1, IGFBP7, IQGAP1, MOGS, RPS24, CTSG, CNBP, ERAP1, CUL1, TRIM65, CLCN7, CTNNA1, COX7A2, PIGU, FRMD8, XRCC6, AK2, LGALS3BP, SLC30A6, RASAL3, ACSL1, UQCR10, AP2B1, MAOB, GSN, RTN3, DCAKD, ENDOD1, EPPK1, LIG3, PDCD6, GSTP1, SNRNP200, BGN, RPS23, SDHB, APOA1, DOCK4, NPM1, JUP, NAT10, HSP90AB1, ARFGEF2, NONO, SUN2, MIPEP, SEC16A, PDCD6IP, PDIA3, PRKAG1, SPCS2, LGALS8, PI4KA, LMF2, GNA11, YES1, GBF1, PHKB, COXFA4, EFEMP1, GDI2, SLC25A22, SLC27A1, RPLP0, SLC27A4, KIF5B, PTPN6, MYOF, CHID1, HLA-DQB1, GSPT1, NIT1, HLA-DMB, GPD2, HNRNPLL, HK1, HSD17B11, CILP, RPL30, COX7C, NFS1, ADH1B, TIMM50, ACOT9, PARP9, POLR1C, QDPR, NCLN, THEM6, FARSB, EIF3D, ABCB10, EIF4E, RNASE3, CAND1, VAC14, GGCT, IDH3A, C9, RPN1, STOM, FKBP4, H1-0, LTC4S, CPA3, NCSTN, SELENBP1, GNB2, DCAF7, LEMD3, PPP1CA, COMP, CSTB, CALR, PSMD13, HLA-DPB1, VIM, RAB5B, SLC16A3, ADD1, MYADM, SUPT5H, CORO1B, MTREX, AP1G1, ALG11, PCOLCE, PDPR, TYW1, ANO6, CCAR2, TEX10, ANKRD44, MYLK, KRT1, CSRP1, CCT7, PTPA, THBS1, PEX11B, RTCB, AARS2, NDUFB4, CUL2, VCPIP1, RAE1, OGT, DYNLL1, BROX, BAX, SORD, MRPS10, FLII, NPC1, COPB1, ANXA5, KDM1A, SDHA, RIPK1, PPIA, PMPCB, NDUFV1, TMLHE, STIP1, PA2G4, SAMHD1, TBCD, TECR, HTRA1, CLEC3B, OAS1, EIF3K, PMVK, VDAC3, RPA1, PXDN, AIMP1, OPLAH, DNPH1, HSD17B4, HNRNPH2, DENND4C, KPNB1, HEBP1, ARPC5, CDS2, GLRX, ITGB2, SLC25A24, THEMIS2, ACSS1, SSR3, ACTR3, ATP5MG, CAPG, SLC25A1, LAMP1, DCN, GNB1, SF3B1, DDX19B, ENTPD1, SERPING1, NUP107, GCN1, COL15A1, CD47, MRC1, RAB3D, VPS33B, PDE12, RPL23A, MACROH2A1, API5, EFHD1, MYH14, RHOA, CCDC47, PSMB5, PUS1, LRRC59, PARL, USP10, LTBP2, H2AZ2, ACOT1, RPL32, SGCD, PPFIBP1, KARS1, CCZ1B, PTBP1, AIMP2, ATP5F1A, CARD9, ARHGEF6, PSMC1, NDUFS2, HLA-DRB1, SLC35F6, ATP5F1B, SEC61B, SEC61A1, RAC2, VPS4B, GPR180, ABHD14B, RAB32, ELP2, VARS1, RPL35A, HSPH1, CCT3, DNM2, MME, ALDH18A1, MNDA, DCD, OAT, FNDC3B, EEF1D, MYO1G, PRDX3, HNRNPR, DNAJC11, ISG15, XPO1, COL12A1, GPNMB, RAB1A, TAPBP, NUMA1, DTX3L, CCT2, MTCH1, YWHAB, MTHFD1L, LRRC15, RPL23, PON1, NXF1, ATP1B1, GHITM, COL21A1, SRC, SRPX2, ACLY, DERL2, RPL34, CPT1A, RAB21, SLC75A1, DPM1, RNPEP, PLIN1, ARF4, TNPO2, COL1A1, YWHAG, HYOU1, ACBD3, VCL, IFT27, PRDX6, DNAAF5, ALDOC, OAS2, PRKG1, SNAP23, BCAM, TBL2, CYP27A1, STOML2, TBK1, KRT8, THUMPD3, BUB3, ENO1, UTRN, HBS1L, DYNC1H1, NDUFS1, NAPRT, GAL3ST4, KTN1, NT5E, C1QTNF3, RAD23B, DPM3, IDH3B, ABHD16A, DNAJA1, CMA1, HDLBP, OPA1, RBM47, TMX1, RPS7, POLR2A, WDR37, TRIP6, DPAGT1, SLC25A10, GC, RNF31, MRPL37, PPP6R3, AOC3, STT3A, ACSF3, SLC25A13, PLOD1, KIAA2013, U2AF2, HACL2, SERPINA3, RAC1, UBA1, SLC25A20, CACYBP, PSME3, CUL7, CKAP4, KRT17, CRYL1, IGLL5, MAT2A, TUFM, EXOC3, NDUFA11, ARPC4, NUP205, COL10A1, FUBP3, CTPS1, PTGES3, MEGF6, HNRNPK, SSRP1, OSBP, EIF2B3, MAP2K3, HNRNPH1, KNG1, ALDH7A1, RAB15, RNF114, SCD, EIF4G2, HNRNPA2B1, CAT, CCDC127, NUDT16L1, TMT1A, MYH9, SYNCRIP, COPS5, RDH11, RUSF1, RRM1, SPTLC2, LANCL1, APRT, TRAF6, VCAN, ATP5MC1, SNRPD3, LDHA, ARMC10, PLP2, EIF4E2, SCPEP1, NLRX1, L2HGDH, PARVA, MYH11, S100A14, TBC1D4, TMED9, CTBP1, TRIM3, TEX264, MXRA5, BCR, MT-ND5, MAN2C1, SLC38A10, EIF2S2, PRXL2A, GLRX5, OMD, OSBPL8, BLVRB, ACP1, CPNE1, AP2A1, TM9SF1, NDUFB11, ME2, HBD, PSME1, FKBP5, PDHB, NEK7, YWHAH, HSD17B12, GDAP1, HSP90AA1, NUCLEOLIN, HNRNPF, SLC30A5, CSDE1, CASP14, TNPO1, PRKAR2A, SERPINA1, AK4, TGFB1I1, UQCRC1, TRIM28, RPL7A, SRPRA, CXCL13, PLSCR1, VDAC2, LUM, GALK1, STRAP, GIMAP1, TARDBP, TWF2, MICOS10, NCKAP1, DERA, ZMYM3, SEPTIN9, GNL3, DNM1, NES, TUBA4B, TM9SF2, DCTN2, EIF4A1, RPS16, RAB11B, CNP, GDI1, NAT14, RPS8, RICTOR, CLPX, MAOA, RER1, ALDH16A1, DUSP23, HADHA, RHOT1, C1QB, FASN, SUPT16H, RAB7A, SACM1L, PRPSAP1, NDUFB3, PFKM, RPS20, CTSD, PYCARD, LAP3, NUP188, ELAVL1, SPON1, SLC25A5, COPS4, RPS2, SSH3, GART, RPN2, IST1, RAB18, DDX5, PDXDC1, PLCD1, MT-ND3, MAP4K2, LARS2, PITRM1, C1QA, TSFM, COL14A1, EIF2S1, NDUFS7, FLOT1, LETM1, ZMIZ1, TBCB, RAN, EPB41, ERGIC1, ESYT1, COL4A1, HSPD1, PRKCI, LTA4H, GALE, RPS3A, HNRNPA3, PIGT, PPP4C, SKIC2, AHCY, SNX5, ERLIN2, CA2, COL16A1, YARS1, USP24, TMEM87A, ATP1B3, GMPS, CUL4B, COL7A1, SFXN1, PYGL, COL3A1, FLNB, DARS2, NIBAN2, YWHAZ, STARD10, PPP1CB, CISD2, PEAK1, NOMO2, TUBB, CSRP2, SART3, TIMP1, TMED10, FSCN1, ROCK2, MAGOH, SIGMAR1, PAK2, PCNA, RPL28, LGALS1, PSMA1, RPL8, GGCX, DCPS, LACRT, ILF2, ESD, MCM7, TBXAS1, CAPN1, DCPH1, XPOT, GSK3B, PFKL, FUT8, HNRNPUL1, PIP, PPP2R5E

Column: CAC2-44-695-s001.xlsx-Table_S3-Table_S3_Differentially_expressed_proteins_between_ductal_and_lobular_cancers
Genes (117): SAMM50, CYP7B1, IGLL5, CYB5R3, AGRN, CD59, SLC38A10, LMF2, STING1, TMEM43, TINAGL1, DPAGT1, SLC44A1, LAMC1, TECR, COL14A1, CAV1, COL6A1, SLC75A1, SEC61A1, GNG2, LAMB2, MEGF6, LPCAT3, MT-ND3, TMED2, NCSTN, TMT1A, DCD, STEAP4, JCHAIN, FBLN7, PLP2, TOMM40, TRIQK, CPA3, HSPG2, BCAM, CMA1, ERGIC1, DAD1, VCAN, SNAP23, VKORC1, PON2, SLC39A11, RDH11, SLC25A20, CD81, RTN3, SUN1, GPR180, COL4A2, LMAN1, TBXAS1, HMCN1, SEC22B, PTGFRN, MRC2, COL6A2, LAMP1, IMMT, RFT1, FLOT1, SUSD2, VDAC1, CD9, NID1, CD36, COL4A1, PHB2, TNXB, TPSAB1, ENTPD1, GPHRA, LTC4S, SURF4, PIGR, VWF, ADH1B, AOC3, SLC30A7, KRT13, VDAC2, VWA1, SLC35B2, TMX1, APOD, LAMB1, SPTAN1, CYB5B, ATP5MC1, FLOT2, LEMD3, LTF, ELN, MCAM, SMPD4, ATP1B3, MAOB, COL15A1, YIF1B, LAMA5, PARL, LAMA4, COXFA4, CD151, STX5, STS, COL6A3, KCNAB2, MTARC2, MAOA, VDAC3, TMEM205, NID2, SLC30A5

Column: CAC2-44-695-s001.xlsx-Table_S3-Unnamed_4
Genes (401): HNRNPH1, DKC1, GAPDH, GEMIN5, AK1, PKP3, P4HB, PRPF6, GSK3B, NAA15, F2, TRAP1, RPS14, GMPS, OTUB1, NFKB2, TLN1, VARS1, EIF4E2, THBS2, NIBAN2, BCR, CS, KNG1, TALDO1, RBM4, DHX9, SAE1, RPS15A, PPP2R5E, OGT, HNRNPLL, EXOC5, CARM1, FBL, LARS1, USP10, HSP90AB1, GSN, CHD4, EXOC3, PLEKHF2, HSPA1A, EIF4G1, HSPA4, EIF3E, HPX, ACTR1A, MMS19, DDX19B, HSP90B1, EZR, HNRNPA1, UBA3, FAM120A, CCT2, PFKL, SNRPD3, ACLY, OLA1, HNRNPUL2, MYO5B, APRT, TCAF1, PGLS, PRPSAP1, EIF2B3, F10, RAN, PSMD3, PTBP1, PSMD12, RPL3, NPM1, HEBP1, OVCA2, DDX46, HUWE1, PTGES3, RUVBL1, SHMT2, SNX9, HNRNPU, MAGED2, ALDOC, EHD4, USP14, BLVRB, RIC8A, CDC42BPA, AHNAK, ST13, RSL1D1, LGALS1, CPSF6, FLII, ISG15, MACF1, ACOT13, HGS, PTPN12, DHX30, RABGGTA, STRAP, RPS16, CCT3, GDI1, NUCLEOLIN, YWHAH, WNK1, EEF1A2, PFKP, CRTAP, SHMT1, DNMT1, PPP2R5D, HNRNPDL, MYO1B, PTPN11, PPIA, MTHFD1, MTREX, PSMB5, CYFIP1, STAT3, HSP90AA1, MAT2A, EEF1G, STXBP3, SF3B3, GSPT1, CTHRC1, FASTKD4, PSMD11, CLEC3B, USP5, COPA, LMCD1, SYNCRIP, OAS3, RNF213, ATIC, ARHGDIA, USP47, EEF2, PGD, GBE1, WASHC4, ATP6V1A, TPI1, UBA1, MARS1, DCAF7, SERPINH1, VPS29, VPS4B, PLEC, H2AZ2, RPL4, RO60, ARL2, RPS9, BCAT2, NOP56, RRM1, YWHAB, PGK1, PDCD6IP, PRKDC, AKR1A1, SCD, FN3K, HNRNPA3, RBMX, PSMA7, RPS24, VCP, COX4I1, POLR1C, RPL12, DIP2B, NOP58, RTCB, NCKAP1, CLUH, GSDMD, PTPN23, UBA2, COPG2, DDX21, PSMC6, MACROH2A1, TARS1, EIF2A, STIP1, NCF4, FLNB, HNRNPR, AP3B1, NONO, PKM, HNRNPF, PYCR3, PCNA, RPL10A, XRCC5, RALY, RPS20, PREX1, PRPS2, DCTN2, UNC45A, IPO7, PSMD13, MATR3, MYH9, PIP4K2C, ATP6V1C1, PLOD2, DDX5, PYGB, CDC42BPB, EEF1A1, PSMD4, SNRPE, CTPS1, HNRNPH2, ELAVL1, STXBP2, MSN, HDLBP, TF, TFRC, RPS18, AARSD1, SEPTIN10, SEPTIN9, PDE12, RUVBL2, SNRNP200, EIF4E, YWHAZ, ALDOA, SCYL1, FHL2, DUSP3, NIT1, DDX6, MAP4K2, RPS10, CLIC1, EEF1D, DYNC1H1, AP1G1, F13A1, KIFBP, PPP1CB, PPFIBP1, PDCD6, TBL3, APEX1, PXN, RAB3GAP1, NAE1, EIF2AK2, CMAS, NPEPPS, CSNK1A1, RPS13, ACACA, S100A6, RNPEP, FASN, DDX39B, PHPT1, XRCC6, LDHA, POLD1, ARL3, SEC23A, ARAP1, EIF3L, BLVRA, GALE, CNDP2, DHX15, RBM47, FDXR, PRKCI, TBCD, PUF60, HNRNPH3, KARS1, YWHAQ, CLIC4, HID1, CAPG, RPL5, PEAK1, TBCB, IPO4, EDC4, CTNNA1, IL4I1, NAPRT, WDR1, CRNKL1, MTOR, PSME3, HNRNPA2B1, IFIT3, AP3D1, NAPA, MYO1D, GANAB, ETF1, YWHAG, GALK1, COLGALT1, CCZ1B, MAP1S, CRABP2, SLC16A3, CUL5, MAPK14, CCAR1, SNX6, PLOD1, FN1, AEBP1, AARS1, CTNND1, SART3, THBS1, C1R, FKBP4, XPO1, HTATSF1, IFIT1, SEPTIN7, MAGOH, DPYSL2, DNM1L, NAMPT, RPL13A, MXRA5, TRIM28, MOCS3, DDX23, SRC, OAS1, NTMT1, CLDN3, SRPX2, PRKAR2A, XPOT, SND1, SF3A3, RABGAP1, PPCS, STAT2, USP7, GFUS, MMP11, DCPH1, ABR, TXNL1, HSPB1, API5, SNX3, TBC1D15, USP9X, YWHAE, ADAMTS4, SEC23B, G6PD, CRYZ, QTRT1, YES1, SKIC8, VPS18, VPS16, PML, ABCF3, COL11A1, CFB, HNRNPK, ACOT7, PFN1, PTK7, CCT6A, RBMS1, RPL21, TGFBRAP1, RARS1, LRBA, RIGI, MX1, TAGLN2, COPS5, DAXX

Column: CAC2-44-695-s001.xlsx-Table_S4-Unnamed_1
Genes (126): FGG, DPT, LCP1, TIMP1, TGFBI, FN1, LAMC1, SERPINF1, SERPINF2, VWF, COMP, LOX, VWA1, TNC, NPNT, ELN, COL7A1, MYH11, TIMP3, EMILIN1, MFAP2, COL11A1, COL18A1, COL15A1, ITGA6, BCAM, ITGB2, LAMA4, MYO1E, COL6A3, OMD, NID1, THBS2, FBLN5, COL3A1, MMP14, AHSG, LAMA5, FBN1, LACRT, KLKB1, CMA1, COL10A1, ICAM1, VCAN, A2M, NFKB2, SERPINH1, LTBP1, CD151, POSTN, COL5A1, CALR, COL16A1, NID2, ECM1, TNXB, MMP2, LGALS1, PRELP, HMCN1, BGN, RIC8A, MMP19, HTRA1, TPSAB1, DCN, LAMB1, COL1A1, LTBP2, LRRC15, COL4A1, ANXA2, FBLN2, MMP12, MMP11, LAMA3, SMC3, COL6A1, SERPINE2, FGA, FMOD, COL6A2, CD44, COL6A6, PXDN, COL12A1, LOXL1, EXOC8, THBS1, COL5A2, LGALS3, THSD4, LAMB2, HSD17B12, ASPN, PLSCR1, AGRN, CILP, CTHRC1, MFAP4, CTSG, FGB, CD47, LTBP4, PRDX4, ITGB1, FBN2, EFEMP2, EFEMP1, ENG, COL1A2, LAMB3, TINAGL1, EMILIN2, VTN, LUM, FLOT1, GPC4, COL4A2, PLG, FBLN1, ERCC2, ADAM10, COL8A1, COL14A1

Column: CAC2-44-695-s001.xlsx-Table_S6-Table_S6_Significant_proteins_that_are_differentially_expressed_between_patients_of_different_ages
Genes (27): COL16A1, DPT, FBN2, COL1A2, COL1A1, MFAP4, COL15A1, COL7A1, LAMA3, CTSG, COL4A1, MFAP2, CMA1, LAMB3, COL5A2, COL5A1, SERPINF1, LTBP1, LTBP4, FBLN5, EXOC8, AGRN, COL3A1, COL4A2, EFEMP1, GPC4, TNXB
